Paper: PMC3630153
Source: Rummagene, which extracts columns of genes from supplementary tables. Genes are given as human symbols even where the study used another organism, and not in the table's order.

Column: pone.0060994.s002.xls-List_of_DEG-Symbol
Caption: these, 1024 genes were up-regulated and 1217 down-regulated in monocytes from IFNb non-responders (see **Table S1**)  Differentially expressed genes, pathways and regulation genes. In the first tab, the list of all differentially expressed genes between responders and non responders with raw data, fold change and p-values are represented (p<0.05). In the second tab, the list of all pathways returned by IPA is represented. In the third tab, all regulatory genes identified by IPA that were differentially expressed between responders and non responders are listed.(XLS)  Click here for additional data file
Genes (2153): A4GNT, AANAT, AAR2, ABCA7, ABCC12, ABCC2, ABCC4, ABCC9, ABCF3, ABHD16A, ABHD17C, ABHD2, ABHD5, ABI1, ABRACL, ACAD10, ACAD9, ACAT2, ACBD6, ACHE, ACLY, ACOT8, ACOX1, ACOX2, ACSF2, ACTA2, ACTC1, ACTN2, ACTR1A, ACTR2, ACVR1B, ADA, ADAM18, ADAM29, ADAM33, ADAM8, ADAMTSL1, ADAMTSL4, ADAR, ADCY2, ADCY4, ADH5, ADIPOR1, ADPRH, ADSL, AFAP1, AFF4, AGA, AGAP1, AGO1, AGPAT1, AHCTF1, AIFM2, AIFM3, AIMP2, AJAP1, AKAP1, AKAP7, AKIP1, AKT1S1, AKT2, ALAD, ALDH1L2, ALKBH7, ALOXE3, ALPI, ALS2CL, AMD1, AMER3, AMH, AMMECR1L, AMN, ANAPC7, ANK2, ANKEF1, ANKFY1, ANKHD1, ANKRD13A, ANKRD26, ANKRD34B, ANKRD36, ANKS1A, ANP32B, AP1G1, AP2B1, AP5Z1, APBB3, APC2, APCDD1, APOA5, APOL2, APOL3, APPL1, AQP1, AQP10, AQP11, AQP3, AQP7, ARAF, ARB2A, ARFGAP2, ARFGAP3, ARFGEF2, ARFGEF3, ARGFX, ARHGAP11B, ARHGAP17, ARHGAP21, ARHGAP25, ARHGAP26, ARHGAP27, ARHGAP29, ARHGAP5, ARHGEF2, ARHGEF28, ARL10, ARL11, ARL2, ARL2BP, ARL4D, ARMC2, ARMH4, ARRB1, ARRDC4, ARSD, ARSG, ASB14, ASB16, ASCC3, ASPH, ASPHD2, ASPSCR1, ATCAY, ATG101, ATG2A, ATG2B, ATG3, ATG4A, ATIC, ATP11A, ATP11B, ATP11C, ATP2A2, ATP5F1A, ATP5PD, ATP6AP1, ATP6V1C2, ATP6V1F, ATP6V1G1, ATP6V1G2, ATRX, ATXN1, ATXN10, AXL, AZGP1, AZI2, AZIN1, B3GNT2, B3GNT4, B4GALT7, BAG5, BAGE, BAIAP2L2, BAK1, BASP1, BBS1, BCCIP, BCL2, BCL2L11, BCL6, BCR, BEND2, BEND4, BEST3, BHLHE22, BIRC2, BIRC5, BIRC6, BLOC1S1, BLOC1S3, BLTP2, BMAL1, BMP6, BMP8A, BMPR1B, BMX, BOP1, BRAT1, BRD2, BRD4, BRF1, BRK1, BSDC1, BSG, BSPRY, BST1, BST2, BTBD19, BTBD7, BTG2, BTN3A1, BTN3A2, BTNL9, BUD23, BZW1, C11orf42, C11orf58, C11orf87, C14orf119, C14orf93, C15orf40, C1D, C1GALT1C1, C1orf226, C20orf204, C20orf96, C21orf58, C22orf23, C2orf68, C3orf38, C4orf51, C9orf78, CA10, CA5B, CABLES1, CABP4, CABP7, CACNA1D, CACNA1S, CACNB2, CALCOCO1, CALCOCO2, CALCR, CALD1, CALHM6, CALML3, CAMK1D, CAMKK1, CAPG, CAPN9, CAPZA2, CARD16, CARD8, CASKIN2, CASP1, CASP14, CASP2, CASP4, CASP9, CASQ1, CAST, CASTOR2, CASZ1, CATSPER2, CBFA2T2, CBFB, CBLN1, CCDC107, CCDC112, CCDC120, CCDC14, CCDC142, CCDC150, CCDC163, CCDC167, CCDC17, CCDC22, CCDC40, CCDC63, CCDC68, CCDC78, CCDC82, CCDC93, CCDC97, CCDC9B, CCIN, CCNB1IP1, CCNDBP1, CCNI2, CCNK, CCNT2, CCPG1, CCR5, CCT2, CCT5, CD1A, CD300LB, CD33, CD4, CD59, CD63, CD93, CD99L2, CDC20, CDC20B, CDC26, CDH26, CDH6, CDK13, CDK4, CDK5R2, CDK8, CEBPZ, CEMIP2, CENPB, CEP164, CEP170B, CEP290, CEP57, CEP95, CERK, CERS5, CFAP410, CFAP68, CFAP97, CGRRF1, CHCHD3, CHCHD5, CHCHD7, CHDH, CHN1, CHRNA2, CHRNA5, CHRNB1, CHST15, CHTOP, CIAO1, CIAO3, CIAPIN1, CIDEC, CINP, CIP2A, CISD3, CKS2, CLDN18, CLEC2B, CLEC4G, CLHC1, CLIC2, CLIC4, CLINT1, CLIP4, CLN3, CLN5, CLNK, CMKLR1, CMPK1, CMTM4, CMTM6, CNBP, CNFN, CNIH1, CNNM4, CNOT10, CNOT9, CNP, CNPY4, CNTD1, CNTN1, CNTNAP2, COA6, COA7, COIL, COL10A1, COL11A2, COL17A1, COL27A1, COL6A2, COL9A3, COMMD1, COMMD2, COMMD5, COMT, COPB1, COPG1, COPS3, COPS7A, COPS9, COQ8B, COQ9, CORO1B, COTL1, COX19, COX5B, COX7A1, COX7A2, COX7B, COX7B2, COX7C, CPAP, CPED1, CPLX1, CPM, CPSF1, CPSF4, CRABP2, CRACR2A, CRAMP1, CRB3, CREBZF, CREG1, CREM, CRHBP, CRIM1, CRIPT, CRISPLD1, CRTAM, CRTC1, CRYGD, CSAD, CSE1L, CSMD2, CSNK1G1, CSPG4, CSPP1, CSTF1, CSTPP1, CTIF, CTLA4, CTNND2, CTPS1, CTSC, CTSK, CTSV, CTTN, CTTNBP2NL, CUL1, CXADR, CXCL12, CXCL13, CYP11A1, CYP1A2, CYP26B1, CYP2C9, CYP2S1, CYP3A7, CYP4A11, CYP4F12, CYREN, CYRIA, CYTH3, DAPK3, DARS2, DAW1, DAXX, DBI, DBN1, DBNL, DCAF12L2, DCAF4, DCAF8, DCN, DCP2, DCSTAMP, DCTD, DCUN1D1, DCUN1D2, DDA1, DDB1, DDR2, DDX20, DDX21, DDX28, DDX31, DDX42, DDX59, DEFB125, DEK, DENND4A, DGAT1, DGCR6L, DGKG, DHCR7, DHRS12, DHRS4, DHRS4L2, DHRS7, DHX35, DIAPH2, DICER1, DIP2A, DIPK1A, DIS3L2, DLD, DLEC1, DLK1, DLX4, DMWD, DMXL2, DNAH2, DNAH6, DNAJB5, DNAJB6, DNAJC4, DNAJC9, DNASE1, DNASE2B, DNMT3A, DNPEP, DOCK2, DOCK9, DOLK, DOP1A, DPAGT1, DPEP1, DPH1, DPM1, DPP4, DPPA4, DPT, DPY19L3, DPY19L4, DPYSL5, DRC3, DRG1, DSC1, DST, DSTN, DTNA, DTWD1, DUS4L, DUSP1, DUSP26, DUSP3, DUXA, DVL1, DVL2, DVL3, DYNC1LI2, DYNLT2, DYRK2, E2F4, ECD, ECHDC2, ECM1, EDEM1, EDEM2, EED, EEF1A2, EEIG2, EFEMP2, EFNA2, EFNB1, EGR1, EHMT1, EIF2AK1, EIF2AK2, EIF2B1, EIF2B2, EIF3D, EIF3G, EIF3K, EIF4A1, EIF4EBP1, EIF4G1, EIF4G2, EIF6, ELF2, ELK4, ELMO1, ELMOD2, ELOB, ELOC, ELOVL4, ELOVL5, ELOVL7, EMC1, EMILIN1, ENO1, ENPP1, ENSA, ENTPD6, EP400, EPHA7, EPM2A, EPN3, EPRS1, EPS15L1, EPS8, EPSTI1, ERGIC3, ERMAP, ERP44, ESR1, ESR2, ESYT3, ETF1, ETFBKMT, ETV3, EVA1C, EXD2, EXOC7, EXOG, EXT2, EYA2, EZH1, FAHD2A, FAHD2B, FAM107B, FAM120C, FAM124B, FAM135B, FAM149B1, FAM162A, FAM162B, FAM163A, FAM168B, FAM216A, FAM222B, FAM50A, FAM53B, FAM53C, FAM78B, FANCL, FARP1, FARSB, FBL, FBLN1, FBXL3, FBXO22, FBXO39, FBXO7, FCRL2, FCRLB, FGA, FGD5, FGF10, FGF20, FGFRL1, FGG, FGR, FHL3, FHOD1, FILIP1L, FITM1, FKRP, FLCN, FLNA, FLT1, FLT3LG, FLVCR1, FLYWCH1, FMN1, FMNL1, FMNL2, FN3KRP, FNBP1, FOLR2, FOXJ2, FOXN3, FOXO1, FOXP1, FOXRED2, FPR2, FPR3, FRMD3, FRYL, FUBP1, FUCA2, FXR1, FYTTD1, FZD5, FZR1, GALK2, GALNS, GALNT14, GALNT2, GALNTL6, GAP43, GARIN2, GARIN3, GARIN5A, GAS1, GAS7, GASK1B, GATA3, GATA4, GATAD1, GATD1, GBP1, GBP2, GBP4, GBP5, GBP6, GCFC2, GCH1, GCLC, GCNA, GCNT2, GDAP1, GDAP2, GGA2, GGA3, GGH, GHRH, GIGYF1, GIGYF2, GIMAP6, GIT2, GJC2, GKAP1, GLB1, GLB1L, GLG1, GLMN, GLMP, GLO1, GLTPD2, GLUD1, GM2A, GMEB2, GMPR, GNAI2, GNB5, GNG5, GNRH1, GOLGA3, GOLGA6L7, GOLGA7B, GOLPH3L, GON7, GOSR1, GP1BB, GPALPP1, GPAM, GPANK1, GPATCH8, GPC6, GPR132, GPR135, GPR155, GPR15LG, GPR19, GPR34, GPR61, GPRC5A, GPT2, GRIK3, GRIN2C, GRK3, GRM4, GRSF1, GSPT1, GSTM3, GSTM4, GTF2A2, GTF2E2, GTF3A, GTF3C5, GTF3C6, GTPBP1, GTPBP4, GUF1, GUK1, H1-7, H2AZ2, HAPLN2, HARS1, HAUS3, HBG2, HBM, HCN3, HDAC1, HDAC3, HDAC4, HDAC8, HEG1, HEY2, HHAT, HIKESHI, HINT1, HINT3, HIP1, HIRA, HK1, HLA-C, HLA-DMA, HLA-DPA1, HLA-DPB1, HMG20B, HMGB3, HMGN1, HNRNPA1, HNRNPA1L2, HNRNPK, HNRNPR, HNRNPU, HNRNPUL1, HOXA11, HPRT1, HPS1, HPS6, HRH1, HRK, HS2ST1, HS3ST2, HSBP1, HSP90AA1, HSP90B1, HSPA13, HSPA1L, HSPA2, HSPA8, HSPA9, HSPD1, HSPE1, HSPH1, HTATSF1, HTR5A, HYAL1, HYCC2, HYOU1, IARS1, ICAM2, ID3, IDH3A, IDH3G, IER3IP1, IFI35, IFI44, IFI44L, IFITM1, IFNA5, IFT122, IFT20, IFTAP, IGF1, IGFBP7, IHH, IKBKB, IKZF1, IL12RB2, IL17RC, IL17RE, IL17REL, IL21R, IL22RA1, IL23A, IL27RA, ILF2, ILKAP, ILRUN, IMPA1, IMPDH1, INF2, INPP5B, INSR, INSRR, INTS1, INTS14, INTS3, INTS6, INTS6L, INTS7, INTS9, IPO13, IPPK, IQCF3, IQSEC1, IRAG1, IRAK1BP1, IRAK4, IRF2BPL, IRS1, IRX1, IRX3, ISCU, ISL1, ITCH, ITFG1, ITGA2B, ITGB3, ITGB4, ITGB6, ITIH2, ITSN1, JAGN1, JARID2, JPT1, JTB, JUN, KANSL3, KARS1, KAT6A, KAT6B, KAT7, KAT8, KATNAL2, KBTBD8, KCNA7, KCNIP2, KCNJ13, KCNK10, KCNMB1, KCNN4, KCNQ5, KCNT1, KCTD10, KCTD11, KCTD2, KCTD20, KCTD7, KDF1, KDM1A, KDM1B, KDM2B, KDM4C, KDM5C, KIF13A, KIF18B, KIF5B, KIFAP3, KLC2, KLHL2, KLHL8, KLK2, KLK3, KLK7, KMT2A, KMT2C, KRR1, KRT13, KRT3, KRT74, KRT80, KRT9, KRTAP10-2, KRTAP10-5, KRTAP20-2, KRTAP20-3, KRTAP21-2, KRTAP5-2, KRTAP9-9, KTN1, KXD1, KYNU, L3MBTL1, L3MBTL4, LAIR1, LAMC1, LAMC2, LAMC3, LAP3, LAPTM4A, LARP1, LASP1, LDB2, LDHA, LDHB, LDLRAD1, LDLRAD4, LEFTY2, LEP, LGALS9, LGALS9C, LGI1, LGMN, LHFPL4, LHX1, LHX6, LILRA2, LILRB1, LILRB3, LILRB5, LIMS2, LIPA, LIPE, LLGL2, LMAN2L, LMBRD2, LMOD1, LMOD2, LMTK2, LOC391322, LOC730098, LONP1, LONRF1, LPAR1, LPAR4, LPIN2, LPIN3, LPP, LRFN4, LRP1, LRP3, LRRC23, LRRC4, LRRC7, LRRFIP1, LRRK2, LRRTM1, LRTOMT, LSM1, LSM3, LSMEM2, LSP1, LTAP1, LTBP1, LTBR, LTV1, LUZP1, LY86, LYPLAL1, LYRM1, LYRM7, M6PR, MACIR, MACROD2, MACROH2A2, MAD2L1BP, MAGED2, MAGI2, MANF, MAOA, MAP2K4, MAP2K5, MAP3K2, MAP4K1, MAP6, MAP7D1, MAPK13, MAPK14, MAPKAP1, MAPKBP1, MARS2, MATR3, MAU2, MAZ, MBD1, MBD6, MBL2, MBTPS1, MC1R, MCF2L, MCM8, MCTS1, MCU, MDH1, MDM2, MED13, MED15, MED18, MED21, MED28, MED6, MEGF6, MEGF8, MEI1, MESD, METAP2, METTL16, METTL23, MEX3B, MFAP3L, MFNG, MGST1, MGST3, MICAL1, MIER2, MIER3, MIGA2, MITF, MKRN1, MLF1, MLH3, MME, MMP11, MMP2, MOB4, MOCS1, MORC3, MORF4L2, MORN3, MORN4, MPDU1, MPIG6B, MPP4, MPP7, MRO, MRPL10, MRPL11, MRPL15, MRPL18, MRPL33, MRPL40, MRPL57, MRPS10, MRPS11, MRPS14, MRPS16, MRPS17, MRPS35, MRPS5, MRTFA, MRTFB, MS4A1, MS4A14, MS4A15, MS4A6A, MSH5, MSX2, MTBP, MTF2, MTFR1, MTFR1L, MTHFD2, MTHFD2L, MTMR12, MTMR14, MTRF1, MTURN, MUC1, MYADM, MYADML2, MYB, MYBPC1, MYD88, MYL6B, MYNN, MYO18A, MYO1B, MYO1G, MYO5B, MYO7B, MYO9A, MYPN, MYSM1, MYT1, NAB1, NACC1, NADK, NAGLU, NALCN, NANS, NAP1L3, NAP1L5, NASP, NAXD, NCCRP1, NCDN, NCOA6, NCOR2, NCR2, NDC80, NDEL1, NDFIP1, NDN, NDRG3, NDST2, NDUFA1, NDUFA10, NDUFA12, NDUFA13, NDUFAB1, NDUFAF2, NDUFB4, NDUFB5, NDUFB9, NDUFC1, NDUFS2, NDUFS7, NEB, NECAP1, NECAP2, NEDD8, NEK3, NEK8, NEMP2, NFASC, NFATC1, NFATC4, NFE2L1, NFE2L3, NFIB, NFKB1, NFRKB, NFYA, NIBAN2, NICN1, NIPSNAP2, NIT1, NKAIN2, NKX2-3, NLGN3, NLN, NME2, NME9, NMRK1, NMT2, NMU, NOAZFP, NOD2, NOL10, NOL6, NOL7, NOPCHAP1, NPC2, NPDC1, NPM1, NR0B2, NR1I2, NRAP, NRAS, NRCAM, NREP, NRG1, NRG4, NSA2, NSD1, NSD2, NSUN6, NT5C1B, NT5C2, NTN4, NTN5, NTRK2, NUCLEOLIN, NUDCD2, NUDCD3, NUDT1, NUDT9, NUFIP1, NUMA1, NUMB, NUMBL, NUP210, NUP35, NUP37, NUP54, NUP58, NUP62, NWD2, NXPE2, NXT1, NXT2, NYNRIN, OAS2, OAS3, OAT, ODAD2, ODAD3, ODR4, OGN, OLFML2B, OPRK1, OR10K2, OR10S1, OR13C4, OR14A16, OR4A47, OR4C13, OR51Q1, OR8D2, OR8G1, ORAI2, ORC5, ORM1, OSBP2, OSBPL7, OSTM1, OTOA, OTULINL, OXA1L, P2RY8, PABIR1, PACRGL, PACS1, PACSIN1, PACSIN3, PAFAH1B1, PAFAH1B3, PALLD, PALS1, PAOX, PAPPA, PAQR3, PAQR9, PARD3, PARM1, PARN, PARP14, PARP8, PARP9, PASK, PATJ, PATL2, PAX5, PAX6, PAXBP1, PCDH17, PCDH18, PCDHA2, PCDHGA10, PCDHGA2, PCDHGA3, PCF11, PCID2, PCNP, PCSK1N, PDC, PDCD1, PDCD11, PDCD5, PDCD7, PDE4A, PDE4DIP, PDE6A, PDE7B, PDE8B, PDGFA, PDHA1, PDIA6, PDLIM5, PDSS1, PDSS2, PDXDC1, PEA15, PEAK1, PECR, PEPD, PEX39, PEX6, PFDN1, PFKL, PGAM5, PGBD1, PGC, PGK1, PGM2L1, PGM3, PGPEP1, PHAX, PHF20L1, PHF5A, PHLDA3, PHLDB2, PHLPP2, PHTF2, PHYHIPL, PICALM, PIGA, PIGF, PIGT, PIGX, PIK3CB, PIK3CD, PIK3R1, PIKFYVE, PIM1, PIRT, PITHD1, PKP2, PKP4, PLA2G4E, PLAC9, PLCD4, PLD2, PLEKHD1, PLEKHG4B, PLEKHJ1, PLGRKT, PLP2, PLPBP, PLPP7, PLSCR1, PLXNB1, PLXNB2, PLXNB3, PML, PNN, POFUT2, POGLUT3, POLA1, POLA2, POLB, POLDIP2, POLL, POLR1D, POLR2I, POMP, POMT2, PON2, POPDC1, POPDC3, PPA1, PPA2, PPARGC1B, PPFIA1, PPIA, PPIL2, PPM1H, PPM1L, PPM1M, PPP1CC, PPP1R2, PPP1R27, PPP1R8, PPP2R3A, PPP2R5B, PPP3CB, PPP4R2, PPP4R3A, PPTC7, PPY, PQBP1, PRDM1, PRDM15, PRDX2, PRDX6, PRELID3B, PREPL, PRICKLE4, PRIM1, PRKAA1, PRKAB1, PRKAR2A, PRKCQ, PRKDC, PRKRA, PRL, PRMT5, PRNP, PROC, PRPF3, PRPF31, PRPF40A, PRPSAP1, PRR35, PRR4, PRSS27, PRY2, PSAPL1, PSD3, PSEN2, PSMA2, PSMA4, PSMA6, PSMB10, PSMB5, PSMB8, PSMB9, PSMC1, PSMC3, PSMC4, PSMD5, PSMD8, PSME1, PSME2, PSMG4, PSPC1, PSTPIP2, PTBP2, PTCHD4, PTF1A, PTGER2, PTGER4, PTGES3, PTGR1, PTGR2, PTK2B, PTMS, PTN, PTP4A2, PTPDC1, PTPN7, PTPRA, PTPRD, PTPRF, PTPRJ, PTRHD1, PTTG1, PUF60, PYCARD, PYGB, PYROXD1, QPRT, QRSL1, R3HCC1, RAB11FIP2, RAB17, RAB18, RAB1B, RAB27B, RAB35, RAB37, RABL3, RACK1, RAD23A, RAET1G, RAET1L, RALBP1, RALGAPA1, RALGAPA2, RANBP2, RANBP3L, RANGRF, RAPGEF2, RARRES1, RASA3, RASAL1, RASAL2, RBBP4, RBFOX2, RBL1, RBL2, RBM39, RBM47, RBM6, RBM8A, RBMS1, RBPMS, RCAN1, RCBTB1, RCN1, RCOR3, RD3, RDH14, RDH5, RECQL, REEP1, RELB, REM2, REXO1, RFC4, RFNG, RFXANK, RGL2, RGR, RGS11, RGS3, RGS6, RGS7, RGSL1, RHBDF1, RHOA, RHOBTB3, RHOT1, RIC1, RIC8A, RIF1, RIMS1, RING1, RIOK1, RIOK2, RIOX1, RIPOR1, RIPOR2, RMDN2, RND3, RNF10, RNF114, RNF138, RNF185, RNF2, RNF212, RNF216, RNF220, RNF43, RORB, ROS1, RP2, RPAIN, RPGR, RPL13, RPL13A, RPL15, RPL18, RPL22L1, RPL32, RPL36, RPL37, RPL37A, RPL5, RPL7, RPL8, RPLP0, RPRD2, RPS10, RPS11, RPS15, RPS18, RPS2, RPS20, RPS27, RPS28, RPS29, RPS4X, RPS5, RPS6, RRAS2, RRBP1, RREB1, RRP12, RSL24D1, RSRC2, RUFY1, RUFY3, RUNX1, RUNX3, RWDD1, RXFP4, S100A10, S1PR1, SAMD3, SAMD4B, SAP130, SAP18, SAP30, SAP30L, SASH1, SASS6, SAT2, SAXO6, SCAF8, SCARB2, SCGB1A1, SCLT1, SCMH1, SCNN1A, SCNN1B, SCNN1D, SCOC, SCP2, SDC3, SDCCAG8, SDF2, SDHB, SDHD, SEC14L2, SEC14L3, SEC16B, SEC22A, SEC31B, SEC61A2, SEC61B, SEC63, SECISBP2, SECTM1, SEL1L3, SELENOK, SEMA3C, SEMA3F, SEMA4D, SEMA5A, SEMA7A, SENP5, SEPTIN4, SEPTIN8, SERP1, SERPINB3, SERPINB8, SERPINF2, SERTAD1, SF3A2, SF3A3, SF3B2, SF3B5, SF3B6, SFRP1, SFSWAP, SGCA, SGCB, SGPP1, SGSM1, SGTB, SH3BGRL, SH3GL1, SH3PXD2A, SH3RF2, SH3TC2, SHANK2, SHCBP1L, SHE, SHH, SHMT1, SHMT2, SHPK, SIDT1, SIGLEC1, SIGLEC5, SIGMAR1, SINHCAF, SIRT6, SLA, SLAMF7, SLC11A1, SLC12A4, SLC16A12, SLC16A6, SLC18B1, SLC22A24, SLC22A8, SLC23A1, SLC26A1, SLC27A1, SLC29A2, SLC2A1, SLC30A5, SLC33A1, SLC35B3, SLC35B4, SLC35C1, SLC35D4, SLC35E2B, SLC36A1, SLC37A2, SLC38A6, SLC39A3, SLC39A6, SLC39A7, SLC39A8, SLC39A9, SLC43A3, SLC44A2, SLC44A4, SLC45A1, SLC4A1, SLC4A10, SLC50A1, SLC5A12, SLC5A2, SLC6A9, SLC71A1, SLC75A1, SLC7A11, SLC7A7, SLC8A1, SLC8B1, SLC9B2, SLCO2B1, SLFN13, SMAD2, SMAD4, SMAD5, SMARCA5, SMC1B, SMIM8, SMUG1, SMYD4, SNCA, SNF8, SNRNP35, SNRPF, SNW1, SNX16, SNX20, SNX9, SOCS3, SOCS5, SORCS2, SOX4, SP110, SP140, SPAG6, SPAG9, SPAM1, SPARC, SPATA16, SPATA2, SPATA33, SPECC1, SPECC1L, SPHK2, SPON1, SPOPL, SPP2, SPRED2, SPRED3, SPRR2A, SPTY2D1, SPX, SRGAP3, SRI, SRPRA, SRR, SRRM4, SRRT, SRSF10, SRSF11, SRSF8, SSR3, SSR4, SSRP1, SSX5, ST3GAL1, STAG3, STARD3, STAT1, STAT5B, STAT6, STAU2, STEAP4, STK17A, STK4, STOX2, STRADB, STRAP, STRN4, STX16, STX17, STX2, STYK1, STYXL1, SUB1, SUCLG2, SUCO, SUGCT, SULT2A1, SUN2, SUPT3H, SUPT5H, SV2B, SYAP1, SYF2, SYN3, SYNGR1, SYNGR2, SYNPO2, SYS1, SYT15, SZRD1, TAB2, TAF2, TAFA3, TAFA5, TANGO2, TANGO6, TAP1, TAP2, TAPBP, TARS3, TAS2R14, TAS2R46, TAS2R50, TBC1D14, TBC1D17, TBC1D22A, TBC1D2B, TBCCD1, TBL1X, TBL2, TBPL1, TBX4, TBXAS1, TCAF2, TCEAL8, TCF4, TCHP, TDP1, TDRD1, TECR, TEN1, TEX14, TFAP2A, TFCP2L1, TGFA, TGIF1, THADA, THAP3, THAP4, THAP5, THEM4, TICAM2, TIMM10B, TIMM17A, TIMM23, TIMM8B, TIMM9, TIPARP, TJP2, TM2D3, TMC5, TMCC2, TMCC3, TMEM100, TMEM102, TMEM106C, TMEM123, TMEM129, TMEM135, TMEM141, TMEM143, TMEM144, TMEM147, TMEM150B, TMEM161B, TMEM170A, TMEM181, TMEM219, TMEM222, TMEM234, TMEM242, TMEM248, TMEM25, TMEM258, TMEM268, TMEM38B, TMEM50A, TMEM80, TMEM86A, TMOD2, TMPRSS4, TMT1A, TNFRSF13B, TNFRSF18, TNFRSF9, TNFSF13, TNFSF4, TNK2, TNKS, TNMD, TNNI3K, TNNT3, TNRC6B, TNRC6C, TOB1, TOMM5, TOP1, TOR1AIP2, TOR2A, TOX4, TPCN2, TPD52L3, TPGS1, TPI1, TPPP, TRA2B, TRABD2A, TRAF1, TRAF4, TRAF7, TRAK1, TRAK2, TRAM1, TRIM3, TRIM46, TRIM50, TRIM61, TRIM69, TRIT1, TRMT10C, TRMU, TRPC6, TRPV3, TRPV4, TSFM, TSHZ2, TSLIG2, TSPAN14, TSPAN16, TSPAN33, TSPAN7, TSPEAR, TTC1, TTC3, TTLL2, TTLL4, TTLL7, TUBA1A, TWIST2, TXN, TXNL1, TXNRD3, TYW1B, UBA1, UBA2, UBAC2, UBE2D3, UBE2E1, UBE2F, UBE2J2, UBE2L6, UBE3A, UBE3D, UBE4B, UBN2, UBQLN1, UBTD2, UBXN4, UBXN6, UGGT2, UGT2B10, UMODL1, UNC13D, UNC45A, UNC5D, UNC80, UPRT, UQCC2, UQCR10, UQCRC2, UQCRFS1, UQCRH, UQCRHL, USP15, USP49, USP6NL, USP7, UTP15, UTP18, UTY, VAMP3, VAPA, VAX1, VCL, VCP, VCPIP1, VDAC1, VDAC2, VDAC3, VDR, VOPP1, VPS13D, VPS4A, VRK2, VTI1B, VWA5A, VWA8, VWCE, WAC, WARS1, WASHC3, WASHC4, WASL, WDFY1, WDR24, WDR27, WDR33, WDR41, WDR45B, WDR77, WDR81, WDR90, WDR91, WIPI1, WIPI2, WIZ, WLS, WNT9A, WRAP53, WSB1, WTAP, WWC3, WWP1, WWP2, XAF1, XIAP, XKR6, XKR7, XRCC1, YARS1, YBX3, YIF1B, YIPF1, YIPF2, YIPF3, YIPF7, YJEFN3, YPEL2, YTHDC2, YTHDF3, YWHAB, YWHAQ, YY1, ZAR1, ZBTB1, ZBTB2, ZBTB35, ZBTB6, ZC3H15, ZC3H8, ZC3HC1, ZCWPW1, ZDHHC2, ZDHHC20, ZEB2, ZFAND2B, ZFAND3, ZFP28, ZFP36L1, ZFP36L2, ZFPL1, ZFTA, ZFTRAF1, ZFYVE19, ZFYVE27, ZFYVE28, ZIC3, ZIC4, ZKSCAN1, ZMAT1, ZMYM3, ZMYM5, ZMYND11, ZMYND19, ZNF101, ZNF136, ZNF138, ZNF148, ZNF154, ZNF174, ZNF181, ZNF20, ZNF202, ZNF207, ZNF225, ZNF226, ZNF268, ZNF28, ZNF280D, ZNF286A, ZNF324B, ZNF329, ZNF346, ZNF362, ZNF395, ZNF414, ZNF445, ZNF45, ZNF502, ZNF503, ZNF518A, ZNF57, ZNF575, ZNF578, ZNF594, ZNF616, ZNF620, ZNF621, ZNF622, ZNF644, ZNF664, ZNF689, ZNF70, ZNF703, ZNF716, ZNF74, ZNF750, ZNF770, ZNF776, ZNF800, ZNF808, ZNF845, ZNF92, ZNG1A, ZNHIT1, ZSCAN22, ZSCAN25, ZSCAN4, ZSWIM3, ZSWIM7, ZXDC, ZYG11B

Column: pone.0060994.s002.xls-Regulation_analysis-Upstream_Regulator
Genes (99): AGO1, AGO2, AGO3, AGO4, AP2M1, APBB1, APP, AQP1, ARFRP1, BAK1, BAX, BCL2, BCOR, BSG, BUB1B, CASP2, CASP7, CCNA1, CD40, CDCA7L, CDH16, COL11A1, CTSD, DDIT3, DDR2, DOT1L, E2F1, EBI3, EIF2AK2, EIF4E, ELAVL4, FMR1, GAPDH, GIMAP1-GIMAP5, GPR39, GRIA2, GSC, GSTT1, HMGB3, HNF4A, HSF1, HSF2, HSP90AA1, HSPA5, IFNA2, IFNAR2, IFNG, IFNL1, IL27, IRS1, ITGA5, ITPKB, KAT5, KLF6, LIMD1, LRRC17, LTBR, MAPK1, MAPK9, MAPT, MC4R, MLXIP, MYC, NCOA6, NFE2L2, NFKB2, NOX4, NR3C1, PDCD6IP, PNN, POU2F3, POU3F2, PRKN, PTMA, RPS3, RPSA, RUVBL1, S100A12, S100A14, SATB1, SERPINE1, SFTPD, SHC1, SNX27, STAT1, STAT2, STK4, TFDP1, TMBIM1, TNFRSF21, TNRC6A, TP53, TRDN, TRIM24, TSC1, TSC2, VPS36, XBP1, ZBTB7A

Column: pone.0060994.s003.xls-Genes_included_in_heatmaps-Unnamed_1
Caption: were related with the protein synthesis machinery or coded for structural constituents of ribosomes (**Table S2**)  Genes included in heatmaps. All genes included in heatmaps are listed in the table. Raw data for each group, p-values and fold changes (FC) are included.(XLS)  Click here for additional data file
Genes (193): ADA, ADAR, AGO1, AKT2, APOL3, ATP5F1A, ATP5PD, BAK1, BCL2, BIRC2, BIRC6, CALHM6, CASP9, CDC20, CLEC2B, COQ9, COX5B, COX7A1, COX7A2, COX7B, COX7B2, COX7C, CUL1, DAXX, DLK1, DNAJB5, DNAJB6, DNAJC4, DNAJC9, EIF2AK1, EIF2AK2, EIF2B1, EIF2B2, EIF3D, EIF3G, EIF3K, EIF4A1, EIF4EBP1, EIF4G1, EIF4G2, ELOB, ELOC, FZR1, GBP1, GBP2, GBP4, GBP5, HLA-C, HSP90AA1, HSP90B1, HSPA13, HSPA1L, HSPA2, HSPA8, HSPA9, HSPD1, HSPE1, HSPH1, IFI35, IFI44, IFI44L, IFITM1, IFNA5, IFT20, INSR, IRF2BPL, IRS1, LRRK2, MAOA, MAP2K4, MAPK13, MAPK14, MARS2, MDM2, MRPL10, MRPL11, MRPL15, MRPL18, MRPL33, MRPL40, MRPL57, MRPS10, MRPS11, MRPS14, MRPS17, MRPS35, MRPS5, MTFR1, MTHFD2, MTRF1, MYD88, NDUFA1, NDUFA10, NDUFA12, NDUFAB1, NDUFAF2, NDUFB4, NDUFB5, NDUFB9, NDUFC1, NDUFS2, NDUFS7, NRAS, OAS2, OAS3, OXA1L, PARP14, PARP9, PDHA1, PIK3CB, PIK3CD, PIK3R1, POMP, PPM1L, PPP1CC, PPP2R3A, PPP2R5B, PRKRA, PSEN2, PSMA2, PSMA4, PSMA6, PSMB10, PSMB5, PSMB8, PSMB9, PSMC1, PSMC3, PSMC4, PSMD5, PSMD8, PSME1, PSME2, PSMG4, RPL13, RPL13A, RPL15, RPL18, RPL22L1, RPL32, RPL36, RPL37A, RPL5, RPL7, RPL8, RPLP0, RPS10, RPS11, RPS15, RPS18, RPS2, RPS20, RPS27, RPS28, RPS29, RPS4X, RPS5, RPS6, RRAS2, SASH1, SDHB, SDHD, SHMT2, SIGLEC1, SLC9B2, SNCA, SOCS3, STAT1, TAP1, TAPBP, TIMM17A, TOMM5, TOR1AIP2, TRAK1, TSFM, UBA1, UBE2D3, UBE2E1, UBE2J2, UBE2L6, UBE3A, UBE4B, UQCR10, UQCRC2, UQCRFS1, UQCRH, UQCRHL, USP15, USP49, USP7, WARS1, XAF1, XIAP
